Source: Rummagene, which extracts columns of genes from supplementary tables. Genes are given as human symbols even where the study used another organism, and not in the table's order.

Genes (2091): SNED1 PGS1 KAT6B VPS13A ARHGEF3 RCC2 IRS1 FAHD2B CIT SFRP4 SBSN SAT2 RUMY2 MTHFD1L POSTN S100A4 CRIP1 MATN3 CALHM5 AP4E1 RASGRP3 RNF32 TNS1 VAMP4 THSD7A GREM2 LCTL FAM133A TJP2 H2AC18 RMDN2 C1RL APOBEC3A_B GPD2 KLHL13 RUMY4 ERMP1 THBS1 DENND2D ARHGAP42 SLC22A3 SULF2 MFAP5 DLG1 CAT OLFML3 CDCA8 STK38L ALDH1B1 ASPM DAPK1 SLC35B2 INHBE ID2 LAMA5 PRAG1 MFAP2 ADAMTS16 THAP10 SHANK2 ABLIM3 ABCA9 SELENOP SYNE2 DENND5B GK5 OIP5 ZNF91 SLC51B GGTLC3 ARHGAP9 RGS5 HIVEP1 CTPS1 RIPOR2 COL3A1 RAMP1 NEURL1B VEGFA SLC7A5 TCF21 ARHGAP31 TRIB2 PPP1R1C FGF1 TSHZ2 AGPS CTTNBP2 GALT HMGA1 CTNNAL1 AMOT SLC9A9 FGFR4 ACTC1 ADM AIMP2 ZPLD1 GDF15 PLOD2 MGP DYNLRB2 SLC16A4 SUSD1 SERPINE1 RGS4 CACNA2D4 MGARP FAM47E RCAN1 HIPK2 CPM GEMIN2 SAT1 TRPC4 CCNY GAS7 NGF ORMDL1 INMT PLPP3 HES6 COX7A2 ACBD7 NEFL PTPRE XBP1 S1PR2 P3H4 ANTXR1 KLHDC9 TCF7 BMPR2 CAMK1G BICD1 METRN PCED1B EPM2AIP1 RAI2 PRKAR2B HSPA13 ARL6IP5 TMEM217 APOBEC3A HEXIM2 BMP6 ZC3HAV1L CXXC5 ZNF773 AFAP1 CCDC68 SNCA PPARGC1A GPAT3 ACTG2 SEMA3A POGLUT2 ANGPTL7 SLC7A1 GPRIN3 EXOSC7 FKBP14 GIMAP2 PRRT2 ATXN7L1 NNMT ADAM32 APOL2 RNF121 SH3BP5 IRF1 NTM GPX1 PTGR1 GFRA1 PMEPA1 ZNF804A SLC40A1 AKNAD1 AHCYL1 NQO1 VDR AURKB TMEM117 COL5A1 SLC12A2 AEBP1 PRKCD CACNA1A MTHFR TKT VGLL4 SPARC PALM2AKAP2 NUDT6 MAST4 TBC1D10A GSTO2 KIF21A SERAC1 PARP3 GPR180 SCN9A ZNF468 TFPI2 KCTD20 TROAP DCBLD1 LPCAT2 P2RX7 VCAM1 GART HSD11B1 CA13 PDE4B RUBCNL SOCS3 SLC35D2 PRXL2A TRIM5 COL8A2 APOBEC3B MERTK ANXA5 ANKRD1 ZDHHC23 COL21A1 AS3MT NR1H3 KLF10 PPP1R13L ANKDD1A APOL3 CDC42EP3 DCLK2 DTNA MEGF6 BUB1 RASA4 ANAPC13 THRA TRIM21 PCDH10 PIEZO2 NUDCD1 ARID5B NET1 IL6 ANXA11 SOHLH2 TNFAIP2 B3GNT5 PCK2 ITGA11 EGR1 GDF5 CDO1 PHYH FANCE CDCP1 GATA6 SKA1 INTU NPEPPS FICD PAQR5 STOM STK17B SERPINE2 CHL1 GRTP1 CKAP2 BMP1 DEPDC1B NRCAM GRK5 LDB2 LOX FAXDC2 PCNX1 CELSR1 TRPS1 TBC1D3 WDR89 PLEKHA1 SLC16A1 RAB7B CPT1A MSRB3 NEDD4L APOBEC3G PLEKHA5 MAFB NTNG1 PPIL1 BDNF RAB13 CTSB ADGRA3 CRACR2B EIF4EBP1 PDGFRA PLCXD2 CAMK2A NKX3-1 TIMP4 DLC1 TMSB15A NHEJ1 DENND2A RERG HGF TARS1 PRIM1 ORC6 C8orf34 HOXB8 PCYOX1 CENPM OPN3 C1QTNF7 WASF3 CLK1 BDH2 TRIM34 ZNF367 NAP1L3 CARD19 GULP1 SLC1A4 NEDD9 PRRT1 SLITRK6 IL13RA2 TTC39A CITED2 TRAF5 KLHL23 AMPD3 RGS17 EVI2A FMO2 TSPAN2 MMP28 FNDC1 NRBF2 PKP4 DACT1 STAT6 RBM24 EAF1 SOCS1 CD200 CD9 SQSTM1 AGPAT5 ABRACL SPHK1 IARS1 JUP PEX5L GGH BAMBI DDX5 FOXM1 SMAD3 GRPEL2 HADH CBS CHD7 EPB41L3 CD36 TBCEL MAP3K12 OLFML2A BAALC CRISPLD2 PRIM2 SLC26A2 NPTX1 ECE1 RUMY1 UBE2L6 PPFIA1 TUBB2A FCGR2A KPNA1 TLCD3A CCN4 GINS3 HOXB3 SLC4A4 VWCE LAMA1 VLDLR RALGDS PNMA8A CLDN22 B3GALNT2 NREP SEMA7A PTPDC1 MKX SESN3 APCDD1 CLEC3B SESN2 AASS RPS27A ARHGAP44 CDH2 ITGA4 CCDC169-SOHLH2 KIF20A ZMYND12 DEPTOR MTMR11 PRR5L PLPPR4 AMY2A GASK1B KLF2 ABCC9 RUMY3 TMTC1 MICAL2 RUSC2 SGK1 SYT1 CCNG1 FLVCR2 NR2F1 SLC22A23 RASL11A PKNOX2 GOT1 NCOA7 MYOC ELOVL6 NDNF BTN3A2 SLC1A2 SHMT1 GGT1 GGCT GLIPR2 SCN4B PRICKLE1 PRR15 MAP3K5 PNO1 HRH1 KALRN NAIP CAPN5 SETBP1 PSMB8 GALM ING3 LIMCH1 ABCA6 SORL1 LOXL1 CD44 ITIH3 IQGAP3 SSR3 PTGS1 TNNT1 CDCA5 CREB3L4 MAGEL2 CPNE3 DSE TRIM6-TRIM34 NINJ2 TMEM100 GALNT12 BCL2L11 LPIN3 NR0B1 YRDC PCSK5 PIM3 L1TD1 CCNB2 FOXQ1 FHL2 ITGAV CDC14B PEG10 OTUD6B RGS10 PTS CCDC69 PPME1 ADORA1 PHYHD1 ERP29 ZNF43 TRIM9 GRB10 H2AC8 RUNX1 KIF15 GOSR2 GLI3 TMEM268 PSMB9 NFATC1 VGLL3 PTPN21 LRRC32 ZNF33B SULF1 RAD51AP1 PKIB KCNMA1 H2AC19 MMD SRPRB DCBLD2 LRATD2 KANK4 GSAP LMO7 MTHFD2L RAC2 ANKH PKD1 COL16A1 FSTL1 ARAF CAMK2N1 HMOX1 COL15A1 ABLIM1 HPSE CACNB3 APOBEC3C INHBA PLCD4 APH1B RDH5 MFAP4 GAS2L3 ZWINT COL1A1 RGL2 CTHRC1 FYCO1 SH3BGRL3 NAV3 TFPI MT1G C17orf107 MASP1 TES SPC24 YWHAQ PSMB10 SPC25 CLIC6 NOVA1 SLC8A1 ADAMTS6 ATP6V1G2 LAMA3 CDKN1C FNDC3B COL10A1 MAN1C1 FILIP1L ETV5 AQP3 FERMT2 ZFP36 TUBB3 PTHLH KIF22 MLLT3 UBE2C PDLIM3 INHBB KRT17 BTG1 LMNA CDC25B TNFRSF12A OSTM1 RBM47 UBE2J1 ITGA3 ASNS MRAS ALDH8A1 AOPEP MCM8 SIGIRR CEMIP2 LRRK2 TPM1 GRM5 AMY1C HPCAL1 MTUS1 TMEM120A ZNF836 IFITM1 APCDD1L PCDH18 TRANK1 MCTP1 SLC6A9 THY1 FGF7 RTP4 TENT5C FBLN5 ETS2 FMO3 PAWR RASGRP1 S100A10 BIRC5 DDB2 ALDH3A2 ABCA1 KIF14 SYDE2 FJX1 ALAD MARCHF3 CDK6 PRELP LUZP2 BEND7 ATRNL1 BDKRB2 PABPC4L EDIL3 TRAF3IP2 NUDT1 ABCA8 FRY AKR1C2 SNAPC1 CPSF4 TRMU SPOCD1 ALDH2 ERMAP GALNT1 CDT1 LPAR1 GALNT18 ARHGAP11A CLCA2 TMT1A FMR1 GLYATL2 NIPSNAP1 GADD45B EPSTI1 TULP4 ASAP3 HOXC8 TTK AKR1B10 UCK2 ALDH3B1 TRIB3 NFATC4 TNFAIP3 ZNF649 IFITM10 TEX2 ANO4 LATS2 SLC48A1 HSPA12A HLA-F HACD1 SP110 APOBEC3F RARA STMN3 STC2 DCLK1 SLC2A13 GGTLC2 SMPD1 VAT1L ABCC4 STC1 DDIAS PBX2 SNTB1 KCNN2 ACSF2 CNST CHAC1 CFI RBMX MYH10 NEIL1 H3-3B GDF10 RHOBTB3 FSTL3 RBKS MAP4K5 TYRP1 RAB8B SYBU NADK2 PAG1 PGRMC2 AK4 TGFB2 HTR2A SGPL1 CD72 CHN2 AGT IGFBP3 ETFB SLC16A7 CST6 EPYC CAMK1D CADM1 RACGAP1 NAP1L2 TDG PGR BTN3A1 HLA-DMB VEGFD TDRD6 CCN2 ERG CFAP263 LIMS1 STOX2 HMCN1 KIAA0408 RBPMS TMEM35A CCDC80 OMG RARRES2 MAOA IFI44L PCDH9 SERPINB1 PLA2G4A SOD2 MARCHF4 PLEKHA4 TBX5 MANSC1 CLDN11 PTGFR CC2D2A FGF10 RAB3GAP2 KLHL42 CXCL12 ABCC6 SYNE3 KIF18A B3GALT4 FOXRED2 GJA3 CEP15 IL1R1 MITF DPY19L1 SLC43A3 MT1E TRIP13 LEPR PHGDH ECI2 UBL3 FST SMYD3 PDK4 MIPEP SHROOM4 DDX20 VMP1 GPC4 TASP1 TMEM267 ETV1 FRZB CD83 LRRN4CL SLC39A9 SEL1L3 CNTRL ID4 MMP10 PDGFA BMP4 ARHGAP5 MPHOSPH6 TIGAR RPS6KA5 ENPP2 SPATA6 KCNE4 PVR DYRK2 GPM6B LRRCC1 NEK2 EMP2 PLN HVCN1 MPZL1 DHRS3 FAM241A CENPK RTL5 SIK3 SHC3 EIF5 GALNT15 GK FEM1C ENPP5 SNX30 TBX2 ACVR2A CSGALNACT1 GOPC NAV2 ACCS SLC25A27 EFHD1 NCAPH SOCS2 CPA6 ATP8B4 KRT7 BGN SNN WNT16 PRSS35 GLS RARB SPATS2L CCN5 NFIL3 KCNH1 EPHA5 ACKR4 ANO3 ADH1A MEOX1 TGM1 APOC1 MICAL1 GLA AGTR1 MT1M STRIP2 CARD16 RHOU AKR1C1 ID3 INSIG1 RGCC OXTR PENK NIM1K APBB2 MICAL3 PTGER4 COL13A1 SFRP1 SLC4A8 LRFN5 ATP13A2 COL8A1 JMJD6 SERPINA3 SEMA6D PHTF2 SNTA1 C6orf89 TNIK PLK4 PCOLCE ACTA2 TNFAIP6 ANOS1 STAR ITGA8 ETV6 FOXF2 CAMK2D SLC19A2 ENC1 IFRD1 PLEKHA6 KIF4A CKMT2 SCN2A LGR4 CMKLR2 NLGN3 SACK1H FAM13C LPGAT1 FOXS1 IL1RAP CLTCL1 CRY1 NETO1 GCAT VCAN TMEM97 LY75 MATN2 TMEM51 CHST3 GINS2 DPT C16orf89 CDC45 EPB41L2 BCL2A1 CDC20 HS2ST1 RAB23 MFSD6 MSC GXYLT2 TMEM52B CRABP2 TRAPPC10 KCNJ2 MOV10 PSEN2 HSPB6 H2AC20 GPNMB TSPAN8 NUF2 ARHGAP20 IFI6 RAPH1 ESPL1 TNXB FZD8 PLCB1 CCNG2 LRRN3 MYO18A SMIM43 CAVIN3 BLVRA PGM2L1 SNCAIP PIGW KCTD4 GTSE1 CASP8 NAPRT TAF1D IGFBP5 ABCE1 SPA17 BANK1 EXTL1 TLR3 NT5E CTSL NDP MLPH MST1 C1QTNF3 NPIPA8 LIFR KCNT2 SMIM10 PDCD1LG2 CA11 DAPK2 FGL2 ITPRID2 TCIM IGSF10 SSX2IP PALM TMEM119 CKS2 MEST MID1 SLC22A15 CEP85L SGMS2 TCF12 KRT19 OSBPL6 ADSS1 MDK NEFM PDLIM5 HES1 FOXL1 DOCK9 ANLN SEPTIN9 TNFRSF19 DEPDC1 GFOD1 LPAR6 NRP1 EML4 PLXDC2 CCDC18 NECTIN4 CCDC85A BCAT1 FGD4 PCLAF DCAF13 DRD1 LAMA4 NDRG4 ARL4A BPGM FADS1 LRP12 LIMD1 CDH18 CDC42EP4 FRMD4A ANPEP CCDC150 DNER MAK16 SRA1 C3orf52 FCRLB RNF128 TNFSF4 PEX39 IL33 CMBL GM2A IFI30 GCLM PGM3 ALDH6A1 ANXA2R ZNF805 PGPEP1 JCHAIN MMP12 DIAPH2 ST6GALNAC5 ASS1 HAUS7 CD248 TMEM158 CDC25C MCCC1 ENPP1 PLEKHG4 PDE4DIP LARS1 SLC25A13 BEX1 EDN1 PDE3B MEOX2 PALLD MAP3K7CL NXT1 UGGT2 XYLT1 RIN1 PUS7 C1orf21 BMPR1B CTIF ACKR3 FBXO15 LGALS3 SYT16 CAPG BMPER RASEF PLA2G4C ISLR CHRM2 EXOSC9 DCN TOX2 MTHFD2 A2M ITIH5 ZNF610 PBK PLXNC1 TSC22D3 SKI SCN2B PAFAH1B3 CTH CDCA2 AKR1C3 TESK2 DSP RAI14 DHX58 LSAMP CASP1 ARHGAP26 CAVIN4 CSTA HERPUD1 TNFSF13B ARVCF ADM2 PRTFDC1 KBTBD11 SMCO3 TCEA3 H4C12 SKA3 EGR3 AOX1 SERPINI1 MAPRE2 NUAK1 BNC1 CFB DMPK STMN2 CCK ZNF33A ELN FABP3 GALNT10 KLHDC8B GUCY1A1 ADH1B ARG2 GLRB TGFBR1 H3C10 H4C11 KLHL41 TNFRSF1B ZFP36L2 PLSCR1 HLA-DMA FANCD2 GLCCI1 CCDC9B KRT18 CACNA1C ATP1B1 SLIT3 GPRC5C RNFT1 ZNF385D EPGN WWC3 AHRR CLCN4 MFAP3 CDCA3 JDP2 DENND3 ULBP3 ZNF630 MYO1D COL11A1 SRSF3 VSIR SRF PGBD5 SEMA4B KIRREL3 FAM124A NRP2 NYNRIN CAP2 B3GALT2 KLHL28 PKP2 FUCA2 KNL1 PCDH19 TK1 TMEM53 TUFT1 PPA1 MVP NPIPA7 ABCG2 EFHC2 MXRA5 HOPX CALM3 L3HYPDH SP100 MMP1 C1orf54 CEP70 CD276 SSTR1 HNRNPAB BMP2 MMP3 TSKU CLMB COL1A2 WDR41 XAF1 CACNB4 MCM4 CLN8 CDH6 MND1 CRYAB SSH2 SEPSECS TMEM150C KCTD16 TXLNB BUB1B FIBIN MCOLN3 CENPU PRR11 MYBPH LMOD3 P2RY1 NDRG3 ATP6V0A2 AURKA TSPAN12 PXDC1 RNF41 RSPO2 NES FAH HYOU1 GINS4 PITX2 PDE1C DDIT4 LRRC2 CEP78 ARRDC3 ISCA1 SEMA3B NHS TLE1 MFAP3L ADO CALD1 ITGB5 TBL2 ANO1 SLC7A11 BTN3A3 ELAPOR1 WLS MYH11 CELF2 ZNF365 F3 GGTLC1 SCX IFITM2 AK5 IL11 SCARA3 MGST1 PAQR8 ZNF581 RAB26 IRS2 C1orf198 CEBPG STING1 GAL3ST4 HJURP UPP1 HSPB3 SERTAD4 TCEAL7 GTPBP2 ASPA PLP1 ARHGEF6 NTF3 BMF DDIT4L KIAA1549L GEM MN1 HSPA9 NR4A2 SPAG5 FHDC1 AFF3 ZNF467 FANCI DPP4 SNX24 HBD AKT3 RNF125 CENPF PDE5A SEMA3F NACAD WSB2 MAP3K2 MORC4 SLC25A32 TMEM140 HCFC1R1 PTTG1 AMPH HOXA5 ANKRD6 EPHX2 STAT5A C6orf52 SELENBP1 HPS5 ACAT2 TMEM37 GFPT1 ATXN1 P4HA1 FGGY CYP2S1 WDR54 KCTD15 ITGA2 RASSF5 S100A2 NCAPG CMYA5 MRGPRF RAB3IP AK2 SLC1A5 RAB9A COLEC12 RFLNB PNISR NEURL1 LRRC20 SIX1 NSD2 ZFP2 KIF11 SORD MAFK CAV2 LEF1 AKT1S1 PSPH GLDN NAALAD2 BCOR RMI2 VKORC1L1 CFAP70 CORO2A RASGEF1A HBEGF GDF6 BHLHE40 NR4A3 CDC23 HSPA5 KYNU ACTN1 RMND5A HOXB5 DNPEP SLC67A1 SYTL5 DCAF5 IGFBP4 ALDH1L2 ALDH1A1 PRPS1 COXFA4L3 PDE4D SAMD5 DDX60 FNIP2 SLC7A4 TMEM130 ZBED11 AJUBA HHAT CHIC2 SLC27A3 DGKI TRIOBP THUMPD2 TXNIP ITGBL1 CARS1 APOL6 OLR1 BLTP3A ATP10D ACP3 SEH1L MPP1 KCNK15 CDKN3 LIMS2 MEF2C XPOT SMC4 PLPP4 PTBP2 NALCN MBOAT2 SHCBP1 CALM2 PROCR TBXA2R RAET1G PLAT TREX2 KCND2 IGFBP6 TNFSF18 NME5 MAPK3 RPRM IL7 PODNL1 MYO1E FMO5 CCND2 SLC38A1 FLRT2 SOX5 AKAP12 CTSH ARL9 RHOJ CCRL2 SUSD6 SKIL GHR PTGIR FXYD5 LMCD1 ERAP2 DBP HIBADH COL5A2 MAMLD1 MAPKAPK3 TAPBP C11orf96 TAF9B SAP30 CREB5 TBXAS1 RHPN2 AKR1B15 IFRD2 SRSF5 CRYBG1 PPARG RRAD TRNP1 PDE1A BRD4 CILP2 LARP1B SMAD7 GPX3 ZNF395 THBD PKM SYNE1 SNX25 IMMP1L DGLUCY CFL2 CUL9 SMIM13 ABAT TOP2A SUCLG2 DUSP5 ITGB8 DHRS13 NOP16 JCAD DDO GUCY1B1 GLI2 GALNT5 LANCL2 SH3RF3 OAF VWA5A SASH1 ACAT1 CMTM4 SPATA20 SLC3A2 S100A3 FOS LOC102724200 LPIN1 MT1X TUBE1 TBX4 SRPX THSD4 TBL1X C1orf115 CDH11 PCOLCE2 S1PR1 CDKL2 MAP2K6 DGKE SERTAD1 TRIM38 SALL2 SH3PXD2A HSBP1L1 RINL TET3 PCDH7 ULBP2 PDE7B HAPLN1 MTCL3 CCNB1 CILP OPRL1 GPR162 ENTPD7 TDO2 OLFML1 MATCAP1 DNALI1 ANGPTL1 AMY2B XRN2 PTN CCDC191 KCNK2 TM4SF20 MGMT ANKEF1 TMEM220 HLA-A TSPAN13 FAM53A GNAI1 IL20RB CPE MME PPP2R1B RNF112 MAOB TWIST2 RWDD2A MICALL1 CYYR1 LXN DMD LIF TARS3 LIN7A CCN1 KLF5 NDC80 FAM117A GRAMD2B PLXNA1 MRPL17 ADAM12 PHF10 GNPNAT1 UTP15 AQP1 OSBPL10 CDC42SE2 HACD4 SLITRK5 SYNPO2 ACSL4 TRERF1 DTL CD68 GAL SLC31A1 CD109 PRDX2 HDIP1 PRC1 CEP55 S1PR3 GANC UTP14C ADA PSME2 HSPB7 APBB1IP LCORL PLIN2 SLC7A8 AMY1A GLRX ATP10A NARS1 DDIT3 ITGA6 AKR1B1 SLC25A1 MRTFB SNX21 GPSM2 HECTD1 ENPP4 PRUNE2 EFHB RGN RARRES1 TTC9 ARHGAP27 SLC39A14 EGR2 RNF144B SIAH2 RRP15 COL4A1 ALG11 TSEN15 GPT2 SDHB FCGR2C CNTNAP1 KRTAP1-5 FAM43A CLIP2 ACADSB TM4SF1 ITGA10 TMEM87B EXOSC6 IQGAP2 ARMCX1 SIPA1L2 TAPBPL DHFR ECM2 CDC42EP2 ACSS2 DAAM2 HMGN5 TMPO DENND1B PLAAT4 ADAMTSL1 CHRNA1 CCIN NABP1 ABCC1 PELI2 GLIS3 NUDT7 ODC1 ARHGAP28 OGT HHEX RBM43 MALL OPCML TOP1 NEK7 OCIAD2 TPX2 RELN ECM1 HYKK SCLT1 PIK3AP1 MPZL3 ZSWIM4 PDLIM4 SLC36A1 CLCN5 SNAP25 POMP ESRRG RDH10 IL12A TBX3 CYP26A1 CEP128 HSF2BP PTGS2 HLA-DPB1 ARMC9 ICE1 SGCD CHI3L1 TNFRSF10D HMGCS1 GALNT6 GCLC RBMXL1 CYP3A5 ANKRD37 EFNB3 PIK3R1 CNKSR3 FRAS1 SERPINB2 EEPD1 SCRG1 CTSC GXYLT1 QPRT VAT1 RAB38 UAP1 THEMIS SLC16A6 CLSTN2 MXD1 WDR91 DDX21 SYTL2 B4GALT4 EIF3J CDKN2B SLC60A2 PHF11 RRM2 PHLDA1 ACADL SLC14A1 KIAA1217 NPR3 EDNRB AMT ACVR1C CCDC85B VAV3 PHOSPHO2-KLHL23 AHNAK2 ST3GAL6 NCKAP5 STAP2 HERC6 MTMR4 NPAS2 GRAMD1C NOG CORO2B GAS6 NRXN3 MAP1A PYCARD CCBE1 ITPKB GPR68 CARS2 CHSY3 CHEK1 NUSAP1 SGSH ACSM3 THBS2 RASL11B ERRFI1 HTR2B MLKL TCEA1 ABHD12 CNN1 CADPS CDK1 ADH1C TSC22D1 PRRX1 STMN1 ATP11B FAM167A UBA7 CA12 EVA1A PRSS23 HELLS NRG1 TTC39C RPS14 DACH1 CDKN2C P3H1 CLDN23 GBP2 HAPLN3 PTTG1IP VASH2 FES SEC14L2 ASPN CENPW LONP1 TM6SF1 RCAN2 ERP44 CDNF ATP8A1 INF2 COTL1 SPACA9 FGF2 TMEM45A ESCO2 GINS1 PHF19 TNNT2 GAS1 IFIH1 ARHGAP6 EFCAB7 KLHL4 ATPAF1 COMMD2 HMGB2 CHI3L2 ALPK2 DMKN CCDC74A UNC5B ANKLE2 GCHFR STAMBPL1 NUDT10 PIMREG NCF2 RNASEH2A MAMDC2 SNX5 OSR2 QKI XRCC4 ADAMTS1 LRRC49 LAMB3 KIF20B NPNT IRAK2 NR3C2 AUH METTL27 AKNA FAM149A SRRM3 MAP4K4 DPY19L2 HMMR SHMT2 TRIM7 NIBAN1 STARD5 LOC102724197 RASL12 GSTA4 ATP2B4 CYP2R1 CRLF1 LDLRAD4 WNT5B H2AC11 SMURF2 CCDC102B PRDM8 RANBP17 APBA2 ZNF28 IDNK FBN1 COL4A4 SLC7A6 KIF4B NID2 PTGES APOL1 GBP3 LYRM9 RFC5 NMRK1 PTPRN2 SPTLC3 SYNM PIERCE1 LAYN RIMS1 FMC1-LUC7L2 GLUL CTSV CTSO REV3L TBC1D3E SPIRE1 RRM1 TMCO4 RIPOR3 PTGER2 SERPINH1 CCDC146 CDON IL6R PPL MAD2L1 ADCY8 AMIGO2 TMEM167A NPIPA5 AMY1B DIO2 PSAT1 PLPP6 SLC46A3 AP1G2 LMO2 POLR1G PKDCC EFR3A CHST2 RFX8 B4GALNT4 PKIG IVNS1ABP RSPO3 PDS5B PCCA PIK3R3 SPOCK1 FUCA1 KIF2C METTL13 ADGRG1 SLC2A1 TTC13 PYCR1 TCF19 ANGPTL2 TYMS PADI2 SPDL1 INKA2 ODAD2 ACBD4 EPCAM IGFBP7 CYB561 MEDAG SIRPA FKBP1A RGS20 IMPA2 PSME1 TCAF1 COMP PBX3 TENM3 SNTB2 SLC2A12 MET CRACD MB21D2 NMB ZNF106 PDZK1 SIK1 PER2 TIAM1 TNS2 MBNL3 HDAC5 CENPA DDAH1 NPHP1 GNG2 ANKRD35 GALNT7 JADE1 TIMP3 YPEL4 DKK2 KIF26B DLGAP5 PEDS1 TACC2 TNFSF10 ADIRF QPCT RTKN2 ARSD SUSD3 F10 FAM180A ARL4D SMCO4 RILPL2 PRG4 GLIS2 LOC102724428 SGCG HTRA3 MTSS1 CD55 CENPH CES1 EMP3 CRYM NDST1 DZIP3 DYSF TNFRSF14 E2F6 KITLG CCND1 LAMP3 IGF1 CENPE WWC2 CSRNP1 ITGA1 LIMK2 HOXA2 COQ8A NOX4 CCPG1 CLDN1 DNAJB9 RIDA FEM1B IRAG1 TGFBR3 ANKRD29 KIF23 LPAR3 SPECC1 COL4A2 CKB LSS FMC1 ALDH18A1 ADAM33 C1orf52 MKI67 ZNF608 NFKBIZ ULBP1 PDGFRB TENT5A AKAP5 C5orf46 GNG7 PLCB4 HOMER1 IFIT3 SLC25A35 SAMD11
Column: pone.0223512.s005.xlsx-Sheet1-Unnamed_2
Caption: MYND domain containing 3: SMYD3 [41], which we found overexpressed in our study (S3, **S4**)  Microarray—Normal TGF-beta 5 days vs normal control.(XLSX)  Click here for additional data file

Genes (1488): S1PR1 PPP2R1B CEMIP TFPI GPT2 MT1G IFIT3 SERPING1 FAM117A PGBD5 S100A10 PLAUR NETO2 PNP ADAMTS1 EFR3A BIRC5 TLL2 SERPINB7 CBS PRELP HEY1 PCK2 NCEH1 SERPINI1 ASAP3 TNFAIP8 OSBPL6 FDFT1 PRICKLE1 ACVR2A TMEFF2 NOTCH2 EPGN NDRG4 SMAD6 S100A4 CCPG1 COMP ZNF226 IGSF10 SLC1A2 ERMAP CFB MGARP PRDM1 FBLN1 ZNF267 LPCAT2 SLC16A1 MAMDC2 DPY19L2 NOP16 SAMD5 PTCD2 LIF CEP70 CCDC102B GDF10 F2RL1 ARHGAP22 CLDN1 MTUS1 IL6R GSTM3 SIK1 PTN TLE3 FABP3 C1orf21 APBB2 SLC19A2 CNKSR3 CLSTN2 PEG10 SMURF1 SLC7A14 ZNF462 FAM107B ZNF608 PLCXD2 HPS5 CTIF SALL2 NTM EIF5 RGCC TGFB2 ZNF277 TMEM87B SGCG GTPBP2 APOBEC3F PCLAF BMP1 DLG1 MRAS SYNDIG1 TMED4 PDE4D RPS14 ATP1B1 NPIPB11 NR2F1 BDNF MFAP3L IL1RAP HFE IRAG1 KRT17 CKAP2 GALNT12 ANGPTL4 ENC1 LMO4 POMT2 NABP1 LONRF2 CROT TCF4 NRCAM EEF1A1 TTC9 BHLHE40 ACKR3 LRRFIP1 DDX39A CD44 KCNAB1 SASH1 HHAT IGFBP5 TIMP3 DEPDC7 SCX NME5 ARHGAP28 GALT TRAF3IP2 CAPG CDH2 SCG5 SLC7A1 GSTA4 GALNT10 SPHK1 NFKBIZ CCNG1 INSIG1 CRYZ ACTBL2 TRPS1 SFRP4 BAALC LMOD1 OPCML NEDD4L CIT SOX11 AGBL2 PDZK1 SH3PXD2A SYNC PUS7 MTHFD2 NOP2 PABPC4L ITGA11 CDCA2 G0S2 CERK EXPH5 PLK3 RTKN2 ITGB8 DNAJC22 GFPT2 BCOR SGCD TRIM6 TRNP1 S1PR3 CLTCL1 MAPDA HMMR ACAT2 MITF SPECC1 ADIRF KRTAP1-5 DPP4 PTGIS IGFBP4 CD109 SPCS3 ELN ARHGAP17 POPDC3 SNX30 GBP2 ADAM33 FGF13 DDIT4 B3GALT2 NCF2 CMKLR2 PRR5L ANKDD1A VWA5A HOMER1 AKR1B10 PDLIM4 ARHGEF28 LIMS1 TRIM14 SLC39A10 CDNF RASGRP1 ANGPT1 APOBEC3C SLC25A4 KIF18A NKX3-1 WWC3 SLC25A27 SAMD12 CEMIP2 ADM NYNRIN IGFBP6 ARMCX1 SEPSECS MAN1C1 HRH1 SNX21 MARS2 SOCS5 AKR1C1 SCN4B LANCL2 IGFBP3 XBP1 SCN3A MXRA5 ATP8B1 PDE5A SEL1L3 AKR1C2 NGF FAM180A SEMA5A CHRM2 CLMB DIAPH2 MOXD1 IGF2BP1 HMGCS1 GHR MGST1 PYCARD RGS4 TXNRD1 TTC13 SQOR SH2D4A PAPPA2 CCNG2 PTPRE PPL LAMC1 VAT1 ADAMTSL1 KCTD15 AHR MCCC1 MBP TLCD5 XYLT1 IDNK NAMPT PLCE1 SLC20A1 BCAT1 CDIN1 HSPA9 ADGRD1 CARD16 GFRA1 GPNMB OSBPL10 GLRB LRATD2 LAMC2 CDC42SE2 COL15A1 AKNA E2F7 HACD4 RELN METRNL AHRR SLC38A4 SH3BP4 NID1 FGL2 AXIN2 GPR37 CARS2 HBEGF HYKK MEF2C ADHFE1 NUDT12 AR ADAMTS2 SLC6A9 APCDD1L PLEKHA6 NXT1 PTGR2 PYGL ASPA SLC22A3 GLB1L CYP3A7 CLCN5 MAP7D3 STXBP6 TRPC1 TNFSF4 TRIM6-TRIM34 TBX4 SYNE1 CENPU AMPH CD68 CPE CSRNP1 RNF128 H2AC8 TREM1 PDGFRA ZNF365 GAL3ST4 CXCL12 TMEM131L SLC2A1 LDAF1 KLF5 PLSCR1 PRSS35 TNNT1 ASPHD2 DGLUCY PLXDC2 HYLS1 DNAJB9 MAGI1 MANSC1 LRRD1 RND3 HMGB3 KRTAP2-3 OSR2 RASL11A TCEA3 MCOLN3 SESN3 CLDN23 PRPS1 IL18R1 JAG1 KDM7A PLPP3 FGD4 ATP8B4 CD40 QPCT BDH2 CACNA1C RALA SERPINB8 BLVRB LRRN4CL SLC9A9 AS3MT TIFA RAB9B THSD4 ACTA2 PGM2L1 APOL3 CMTM3 RPSA ARMCX5-GPRASP2 CNIH3 NCKAP5 RPS29 LRCH2 TRAPPC10 PRAG1 SCML1 NDRG3 PPP1R1C PRRT1 SDC4 KCNK2 TPGS2 SAMD9L TET3 PCOLCE2 CRABP2 ENPP2 ANXA11 EPB41L3 BICD1 TPD52 HSDL2 S100A3 STARD4 NEURL1 SSBP2 SLC1A4 NPIPA7 RDH10 IFIT1 NAV3 SLC16A7 TMT1A HSPB3 FGF2 CHD7 RBM43 EGR2 MOV10 MPP1 SERTAD1 IFI30 CD248 RRP15 ASNS PALMD GPRIN3 TCEAL7 HERC6 LARP1B HMGA2 DZIP3 WSB1 MYBL1 ABCC1 ADGRG6 CABCOCO1 PIR FANCL KCNN4 PSG5 SPRY2 SGMS2 PIK3R1 IFI44 BTN2A2 YRDC APOBEC3G IFFO2 MRPL17 GALNT5 SH3D19 EPB41L4B APCDD1 TXNDC12 CALM2 ZNF711 CYP3A5 DTX4 ST3GAL6 ID1 LACTB2 PLK2 DYRK2 FAM13C VCAN GSG1 RNASET2 SNX18 ARID5B PRSS12 PPME1 PTPRB PTGS1 MLXIP ZMYND12 NUDT7 CAMK2D CCDC191 RGN DYSF RHOBTB3 ADSS1 SNAP25 PSMB8 ADD3 CAVIN2 LONP1 UBA7 CXCL2 WNT5A MTMR11 GPX3 RAB8B KBTBD11 LAMA1 CTHRC1 PTPRK PTGS2 IMPA2 KANK4 CELSR1 CHRDL1 GFOD1 SLC25A32 HSPA13 EVI2A GPSM2 PDE4B PMEPA1 CYRIA PALM2AKAP2 TENM2 NIPAL3 CCNY SLC39A14 ANKRD1 LDLRAD4 PCED1B TYRP1 MXD1 FAM13A IL1R1 ARHGAP29 RRM2 LRRC15 ARHGAP32 PSG3 EML1 SSR3 CCNB2 FAM43A SPATA20 RIGI TOX ZFPM2 ST3GAL5 HGF CEP55 CASP8 COL16A1 STK17B SEMA3B ABHD12 PUS1 ALDH1A1 F10 CSGALNACT1 PRR15 HPX FABP5 ATP10A AMPD3 SEC11C NINJ2 RAP1GAP2 CDKN2B CALD1 MAPRE2 DYNLRB2 TEX2 COL14A1 FMO3 PEX39 STK38L CARF HOXB3 HEBP1 GPCPD1 SEC14L2 SPX PLEKHO1 THBS1 ATP6V1G2 HCFC1R1 PRC1 C5orf46 SGPL1 DSP PAQR5 SPC24 SERPINE1 ZNF805 ARMC9 WDR89 SLC25A13 JADE1 CCNB1 ZSWIM4 BEND5 MFAP4 SFRP1 TMEM178A CACNB2 CHST3 PDE11A CASP1 PLEKHA5 STAT6 NEDD9 RNF141 SYNE3 SERPINB2 STC1 KLHDC9 TES CD55 ETV5 ST6GALNAC5 PID1 RGS2 KRT19 TSHZ1 PLOD2 NUSAP1 YPEL4 RGS10 NT5DC3 SOD2 SPIRE1 TNFAIP2 STMN3 TCF21 RAET1G FAM171B FGF9 KLHL13 TRIM5 SCN3B C12orf75 FRMD4A TGFB1 SRSF3 HIPK2 SLC38A1 TRIB1 PADI2 DENND3 GRB14 EPHA5 SKI STS RHOJ ITGBL1 POSTN MICALL1 JMJD6 LGALS3 ACCS PRUNE2 CD72 THSD7A DNAI3 SCN2A PABIR3 CEP126 EEA1 FTH1 MATN2 THRA TNFSF13B APOBEC3B MYOF JCHAIN KIFC3 ATP6V0B RASL11B ALDH6A1 UCK2 TMEM268 THBS2 TSPAN5 MAK16 PRDM8 LDB2 MX1 MYH9 AHNAK2 SLC3A2 PAWR NPIPB5 GOT1 GULP1 ATP1A2 RARRES1 HNRNPAB CMBL NPPB IFIT2 GLIPR2 DDO COL10A1 FMN2 ARL6IP5 CNN1 CRY1 GALNT6 PPP2R2B MEIS2 PTGFR AKR1C3 EFS THRB CDH11 MBNL1 DTNA ADH1A RAB7B TGFBR3 PTPRR AMD1 VEGFA GALM VGLL3 DNER ADGRG1 HS3ST3A1 SLC9A1 HSPA5 CXCL5 CADM1 IFI27 BEND7 FAH NTN4 MID1 TOP2A CELF2 EPB41L2 RAI14 ALDH1A3 COL7A1 EXT1 AFAP1 ABRAXAS1 PDPN FGF1 RTP4 CEP250 ANGPTL2 MMP2 ATF3 UBE2H RNF121 ZNF33B TMEM97 USP53 SELENOP DCN PDE7B SYT15 SPDL1 TUBD1 HMGB2 RAB13 KCNJ8 SLC2A3 HTR2B GRB10 SELENBP1 HIVEP1 UBE2C SHCBP1 GBP3 LZTS1 BCHE ABCA7 SLC2A12 EHBP1 RASA4 CA13 ARL4A HYOU1 APOL1 TNFRSF19 TMPO SOCS1 SNX25 EDNRA COL4A4 SMAD7 GGCT HSD17B8 SGMS1 CHN1 RCAN2 RMND5A DHCR7 GADD45B GNAI1 SEPTIN9 CHEK1 CEBPG KCNJ2 FRMD5 NPTX1 NDP SLC16A4 CYB5A ACTC1 DOCK4 LIMS3 C22orf15 APH1B PDGFA FLRT3 EFHD1 TMEM140 C11orf87 MICAL3 ECI2 TENT5A ANKRD13A ADGRL4 TKT SCD5 PAPSS2 TNS2 CLDN11 ST6GAL1 ANLN KCTD16 OPRL1 KLF13 COL8A2 FCRLB RCC2 SEMA3F FGGY LOC102724200 POU2F2 KIF20A FAXDC2 SP100 TLR4 SH3BP1 TRIB3 CD9 VSIR BGN STOM PELI1 HSPB7 TRIM34 F3 MAML3 TSHZ2 CFH MAP3K5 OAS2 PSAT1 CITED2 SLC22A23 WNT5B PXDC1 HSPA2 CREB5 DCBLD1 CALB2 FICD NMT2 RGS16 IL11 SYT1 IL1A APOBEC3A_B ENTPD7 CLMP GPRASP2 TMEM255A MMP1 SLC7A5 EXOSC7 NEURL1B NRG1 ALDH3B1 SCARA3 PKIG MN1 KATNAL2 EHHADH FLNB PDLIM3 CSTF2 GXYLT2 OLFML1 DACT1 RASSF5 SYNM RUNX1 PHF10 SLC1A3 TGM2 NID2 SMAD3 NPIPA5 ANKH MAML1 MKX C4orf33 BLTP3A PTPRQ CTSB CDKN3 RARRES2 KRT7 SLITRK6 TCIM HOPX PCDH1 TBC1D19 MEGF6 SERPINA3 ABCC9 PSPH RHPN2 MEDAG PHLDB2 SHROOM2 TCAIM LDLR FAM228B PIK3R3 NPR3 ADH1B JPH1 PCOLCE CACNA1A TM4SF1 TUBB2A DCLK1 CLCN4 CXCL3 ALCAM KIF26B UBE2K SUGCT KITLG LIMS4 TRIM2 RARB EBPL PNMA8A APOL2 C3orf52 MYL5 NFATC4 PAPLN CAV1 PERP RALGPS2 STON1 GALNT15 DUSP23 RBM47 ITM2A BNC2 PSG8 ABCG1 CSPP1 SLC6A6 COL4A2 SAT1 SLC2A14 ABAT CTPS1 EDN1 LAMA4 VAMP4 SPATA7 PRKG1 ITGB5 KCNG1 PLEKHH2 HEATR3 ADGRL2 ALDH3A2 HS3ST3B1 HES1 AKNAD1 LIMK2 ACOX2 TUFT1 DMD RAB3IP RHOB LAMP3 PRIM2 THEMIS FADS3 GFPT1 GSTO2 TIAM1 SLC38A5 TNFRSF12A PNISR LXN STMN1 MAP1A SKIL TSPAN13 ARHGAP6 SLC40A1 RNASE4 ING3 SERTAD4 SNAI2 XDH HES6 DHRS3 TPX2 MTCL3 ZNF43 C14orf93 CLN8 SEMA3A SCG2 MMAB FAM241A ARAP2 ARHGAP26 PIMREG TNXB PLPP4 HSF2BP BBS2 CPEB4 AOX1 MEST RAC2 GLS TBX5 ZFP36L2 PLEKHA8 IL13RA2 IFITM10 RPS2 SEMA7A FUCA1 CHAC1 TK1 SOX9 VCAM1 SYNPO2 SYT7 PPP1R3B LAMB3 CAVIN4 FGF7 CHSY3 MAFK GPRC5A NT5DC2 STING1 ARHGAP11A GLRX CHST11 GREM2 SYTL2 PPP1R3C ICA1L MALL ATOH8 CXCL10 ADA RTTN CYP3A7-CYP3A51P TRERF1 GDF15 LAYN VDR SVEP1 SIK2 SHANK2 AGPS KCTD9 IFITM1 CTSK PNO1 NPIPA2 MEIS1 TSPAN2 PLCB1 HS6ST1 XRCC4 CLEC3B DPY19L1 INHBA LYRM9 SNX24 HSPB6 CDC14B C5orf34 GRAMD2B CDK14 MFHAS1 CTTNBP2 PLAAT4 C11orf71 BTN3A1 COL5A1 PKDCC UBL3 PPP1R14C PKIB HSBP1L1 FBXO3 GEM PHLDB1 TUBB6 F2R MPP7 PROCR ADH1C RBM3 FOXC2 CAT FAT4 CBLN3 FOXM1 HBD MAOA SHROOM3 COXFA4L3 ANPEP TRAF5 SMIM13 IRS2 PTPDC1 NALCN NPIPA1 ALDH18A1 SLC14A1 ANKRD28 F2RL2 MYO1D ADCY4 OAS3 TPM1 PSG1 PHLDA1 CDK5R1 CALM3 DHCR24 PITX1 CKB CFAP70 NUDT11 SPTLC2 TSC22D3 NPIPA8 AGTR1 ATP2B4 ASPN DENND2D MR1 LSAMP NEK7 ARHGAP42 C1orf56 BDKRB1 RBP1 NEGR1 DLGAP5 ETV4 ABLIM3 RCOR3 PKNOX2 FMO2 VIP SPARC SLCO2A1 SH3BGR EZH2 PTHLH NXN GLIPR1 SPSB1 COL4A1 KLHL4 SP110 GJA3 CNTNAP1 HIVEP2 COL1A1 PCDH18 ABI3BP PCYOX1 LEF1 TBCK C1orf54 ATP13A2 MSC SSBP3 IKBIP KIAA0408 PPP1R13L KBTBD7 SUCLG2 CENPN ST6GAL2 LNX1 FZD7 FZD8 PIK3IP1 LIN7A STAMBPL1 IER5L ELL2 DHX58 DNASE1L1 CUL4B CA12 C1RL SOCS2 PLIN2 NPIPB4 LPAR1 FSTL3 CRYAB ADO CSPG4 SAMD11 PDLIM5 BTN3A3 DMGDH APOBEC3A CACHD1 LRRC2 CCL20 SPTLC3 BDKRB2 ERAP2 TNS1 MATN3 RUSC2 NBPF3 CTH SEMA3D SH3KBP1 FLG RAB26 ANKRD37 PODXL AMIGO2 LRRC1 PARP14 CFHR1 MARCHF3 CFAP300 NRP1 PBX1 THY1 RRAS2 CCBE1 ZEB2 COL11A1 IER3 MASP1 IL12A ZPLD1 SCARA5 ARHGAP20 EPHA3 RPL31 MFAP2 TWSG1 CCN2 ZFP36 MICAL2 ATP2A3 THUMPD2 CCND2 INHBE ADAM12 PTP4A1 DSEL BMP6 NPIPA3 LTC4S CROCC DPT IFITM2 BAG2 CTNNAL1 KIT SLC16A14 SORBS2 RUNX2 B3GALT4 MTHFR TLNRD1 GUCY1B1 HERC4 CBFB MTSS1 HLA-DMA MLLT10 HHIP GDF5 PYCR1 CRISPLD2 EDIL3 PDCD1LG2 KIF21A BMPER GRK5 PCDH10 UNC5B SLC22A15 BLID PRTFDC1 HLA-DPB1 IFIH1 PDE1A MTHFD2L MRGPRF DOCK10 NFYB PLPPR4 BACH2 FNDC1 TJP2 SMIM10 SDC1 LRRTM2 NPAS2 EGFR NQO1 IL7R OLFML2A PSMB9 MNS1 ETFRF1 SIPA1L2 CXCL8 RGS20 APOLD1 PROS1 TSLP ABCC6 PLAU PLN MAPK10 ITPRID2 SLC46A3 LRRK2 SMC2 GLI2 LITAF FHDC1 PDK4 DDX60 HMOX1 FAM167A ULK2 CAMK1D EIF4EBP1 SGK1 CRIP1 TMTC1 SLC7A2 FHL1 IGF1 SLC7A6 ALDH4A1 PLCB4 NOVA1 PDXP GNG2 GREM1 ITGA2 COA5 ZNF703 TWIST2 SRPX REV3L C5 SMYD3 COLEC12 KCNH1 DNALI1 TM6SF1 PARP9 PMP22 AKAP12 TNFRSF10D GLCCI1 CTSC ANXA3 GDF6 PLCD1 DENND2A MICU3 GPRASP1 ARSJ ANOS1 DAPK1 ELMOD1 CCL11 PLCD4 NOX4 DGKE MSTN SERPINE2 GPR39 ANKRD35 PRRT2 SIRPA OSBPL1A CALHM5 RAI2 CYP51A1 PKP2 IFRD2 CMTM4 BTN3A2 HAS2 RFLNB SMIM3 EPHX2 OMG USP31 ICAM1 PRG4 EPAS1 CHST2 LOC102724428 DDX52 TNFAIP6 SCRG1 STARD5 TFPI2 CDC6 SLC43A3 ACTG2 ARHGDIB KRT18 PLEKHG4 KCNS3 NPIPB3 IL15 EFNA5 MAN1A1 GGH SYTL5 DTWD1 GAS7 CAMKK1 NUAK1 CTSH FARP1 ACTN1 ATP6V0A2 FTSJ1 CYS1 IL33 GRIP1 SRPX2 FBLN5 HIBADH TPD52L1 ISLR2 CYP2S1 SMCO4 LEPR FLT1 NUDT6 UBASH3B LRRC4C SDF2L1 JADE2
Column: pone.0223512.s007.xlsx-Sheet1-Unnamed_2
Caption: S3–**S6**  Microarray—IPF TGF-beta 5 days vs IPF control.(XLSX)  Click here for additional data file

Genes (17): CSF1R ROBO3 RASGRF2 RBM14 RANBP9 SUGCT FAM110D ATP10B HOMER1 TMEM45B A4GNT RIN3 B9D1 BMPER MAMDC2 UVRAG TNFAIP2
Column: pone.0223512.s011.xlsx-Methylation_IPF_TGFb_5d_-_IPF_C-Unnamed_12
Caption: S7–**S10**  Methylation array—IPF TGF-beta 5 days vs IPF control.(XLSX)  Click here for additional data file

Paper: PMC6788707 (part 2 of 2)
